Gene lists read by software from the paper's tables and supplementary files (Rummagene). Names were converted to human gene symbols, whatever the organism studied; row order is not kept.

Genes (10): HRAS JUN PIK3CA HSP90AA1 STAT3 SRC MAPK1 EP300 CREBBP EGFR
Column: medi-102-e36118.nxml--Gene
Caption: were obtained; the intersection of component targets and disease targets was taken to get **2**  The core targets of AR for the treatment of PCOSSRCHSP90AA1STAT3MAPK1JUNHRASEP300CREBBPPIK3CAEGFR

Paper: PMC10659600
